Paper: PMC9131909
Gene lists read by software from the paper's tables and supplementary files (Rummagene). Names were converted to human gene symbols, whatever the organism studied; row order is not kept.

Column: advancesADV2021006235-suppl1.xlsx-Table_6-Genes_list_of_individual_clusters_depicted_in_Figure_2A_B
Caption: Click here for additional data file
Genes (324): A4GALT, ABCB4, ABCC3, ABCG1, ABHD8, ACP5, ADAM19, ADAMDEC1, ADAT3, ADGRE1, ADGRE3, ADGRG3, ADGRL3, ADTRP, AGRN, AIG1, APOBEC3A, APOBEC3B, APOE, AQP9, ARAP3, ARG1, ARHGAP24, ARL2BP, BCL2A1, BCL3, BEST1, BHLHE41, BMP6, C19orf38, C1QC, C3, C3orf52, C5AR1, CACFD1, CACNA1A, CAMK1D, CAMP, CCDC107, CCL22, CCL7, CCL8, CCR10, CCR3, CD14, CD209, CD38, CD40, CD52, CD80, CD82, CD9, CDA, CDC42BPB, CDKN1A, CEACAM4, CEBPB, CELF5, CES1, CFD, CFP, CHDH, CHI3L1, CHST13, CHST15, CILP2, CKAP4, CLIP4, CMKLR1, CNR1, COL17A1, COL9A3, COLEC12, COXFA4L3, CR1, CR1L, CR2, CRACDL, CRACR2B, CRIP1, CTDSPL, CTSD, CTSH, CXCL16, CXCL3, CXCL5, CYP19A1, CYP1B1, CYP27A1, DAPK1, DAPK2, DOCK6, DSE, DUSP4, DYSF, EGFL7, EMP2, ENOX1, EPAS1, ERC2, ETS1, F12, FBP1, FCGR3A, FCN1, FFAR2, FGR, FHL1, FKBP9, FLRT2, FLT1, FN1, FOXC1, FPR2, FTH1, G0S2, GAS2L1, GCH1, GFI1B, GJB2, GNLY, GPNMB, GPR157, GPR35, GPR84, GRIN2D, GRN, H4C3, HCST, HELZ2, HIP1, HIVEP2, HK3, HMOX1, HSD17B2, ICAM1, ID3, IER3, IER5L, IFI6, IL1A, IL1B, IL4I1, IQSEC1, IRAK2, ITGA1, ITGB4, ITGB8, JAK3, KIAA0513, KIFC3, KLHDC8B, KYNU, LACC1, LAMB3, LFNG, LGALS3, LHX2, LMTK1, LPAR1, LRRC25, LRRK2, LY6K, MAFB, MAP7, MARCKS, MCEMP1, MEIS3, MELTF, MERTK, METRNL, MGAT2, MMP1, MMP14, MMP17, MMP19, MMP25, MOAP1, MRAS, MS4A14, MS4A7, MSC, MT1H, MT1M, MT2A, MTHFS, MYO6, MYO7B, NAV3, NCF1, NCF2, NDUFA13, NFKBIZ, NICOL1, NLRP12, NOD2, NOS1AP, NOTCH1, NUAK2, NUPR1, OLIG1, OLR1, OPLAH, OPTN, ORM1, ORM2, OSGIN1, P2RY13, PADI2, PADI4, PANX2, PCGF2, PDE4A, PDK4, PEAK3, PHLDB1, PITX1, PLA2G4C, PLEC, PLEKHF1, PLXNC1, POU2F2, PPDPF, PPP1R16B, PRL, PRSS33, PTGES, PTK2, PTP4A3, PTPRD, PVALB, PXDC1, QPCT, RELB, RENBP, RGL3, RGS3, RILPL1, RIMKLB, RIPOR2, RNF144B, RNF208, ROR2, RTL8C, RUSC2, S100A12, S100A2, S100A8, S100A9, S100P, SCAND1, SCX, SDC3, SEC14L3, SELL, SEMA3C, SEMA6B, SERPINA1, SERPINE1, SEZ6L2, SGSH, SH2D1A, SH3PXD2B, SH3RF3, SIGLEC5, SIX5, SKIL, SLAMF7, SLAMF8, SLC11A1, SLC26A11, SLC2A6, SLC30A4, SLC30A4-AS1, SLC43A2, SLC67A1, SLCO2B1, SLFN5, SMARCD3, SOX13, SPOCD1, SPRY4, SPSB1, SRC, SRRM3, SRXN1, SULT1A1, TBC1D16, TGFA, TGM2, TIMP2, TLCD4, TMEM119, TMEM37, TMEM45A, TNC, TNFAIP2, TNFAIP6, TNFRSF8, TNFSF15, TNIK, TNNT1, TP53INP1, TRAF1, TREM1, TSPAN15, UPP1, VILL, VNN1, VNN2, VWA5A, WNK2, WWC2, YAP1, ZC3H12A, ZFP36L1, ZFP92, ZG16B, ZNF467, ZNF578, ZNF610, ZNF827, ZNF831, ZSCAN18

Column: advancesADV2021006235-suppl1.xlsx-Table_6-Unnamed_1
Caption: Click here for additional data file
Genes (144): ACSF2, ADAMTS14, ADSS1, AK1, ANGPT4, ANKRD34A, AOC3, APBB1, ARK2C, ARL4D, ATP9A, BACH2, BARX1, BATF3, BICDL2, BMX, BTN2A2, CA11, CA2, CA4, CAMK2A, CAMK2B, CAPN12, CAVIN1, CBARP, CCL20, CCL3, CCL3L3, CCL4, CCL4L1, CD69, CD7, CD79A, CES3, CGN, CKB, COL1A1, CRYBG2, CSF1, CYP1A1, CYP26B1, CYP4F12, DHRS9, DIPK1A, DNAJB5, DPP4, EDN1, EEF1A2, EGR1, EGR2, EPS8L1, FABP4, FAM111B, FAM53A, FCGR3B, FCMR, FFAR3, FGFR1, FMOD, FOXF1, FZD4, GATA1, GBP2, GCNT2, GIMAP4, GIPR, HDC, HIF3A, HLA-A, HSD11B1, ICAM5, ID1, IGDCC3, IGFN1, IL18R1, IQCN, ITGA2B, ITPR3, JHY, KCTD17, KREMEN2, LAMA5, LDLRAD2, LGALS9B, LGALS9C, LIF, LIPG, MACC1, MAN1A1, MOXD1, MREG, MYRF, NCS1, NDNF, NECAB2, NOTCH3, NR4A1, NR4A3, NT5E, NTRK1, OLAH, OSM, OTOF, PAQR5, PCED1B, PECR, PERP, PFKFB2, PHOSPHO1, PKD2L1, PLEKHA4, PLEKHH2, PPP1R14C, RAB11FIP5, RAB26, RHOB, SALL2, SEMA3F, SERPING1, SH2D2A, SH2D3A, SLC16A10, SLC45A3, SLC6A12, SPINT2, STRA6, SV2A, TCN2, TDRKH, TESPA1, TFPI2, TKTL1, TMEM158, TMEM169, TNFRSF18, TNFSF9, TRIM72, TRPM4, TSKU, TTC7B, TUBB4A, UPB1, VWA1, YPEL3

Column: advancesADV2021006235-suppl1.xlsx-Table_6-Unnamed_2
Caption: Click here for additional data file
Genes (228): A2M, ABCA10, ABCC8, ACKR2, ACTA1, ACTN3, ADAM8, ADAMTS7, ADARB2, ADGRG1, AGAP1, AICDA, ALDH1A1, ALOX15, ANGPTL4, ANXA3, ANXA8, ANXA8L1, AOC1, APOC1, ARHGAP31, ASB15, ASB2, BCL11B, BDKRB2, BIN1, BIRC3, BPI, C16orf82, C1QA, CA12, CALHM1, CASQ1, CCL1, CCL24, CCL5, CCNJL, CD163L1, CD24, CD3D, CD70, CEACAM1, CEACAM3, CEACAM6, CEACAM8, CELF4, CKM, CLC, CLDN5, CNNM1, COL6A1, COL6A2, CREB3L3, CTTN, CTTNBP2, CXCR5, CYP4F3, DGKI, DHRS3, DLL4, DMTN, DRAXIN, EBI3, EFNB2, EMID1, EML1, EMX2, ENPP3, EPHA8, EPX, ERBB4, F2RL3, FAM171A2, FAM47E-STBD1, FCGBP, FCRL1, FCRL2, FEZ1, FGF18, FHL2, FSCN1, FST, FSTL5, FZD7, GALNT12, GALNTL6, GATA2, GCSAML, GGT5, GJB6, GNAO1, GNG2, GSN, H2AC20, HAND2, HCAR2, HCAR3, HES1, HIC1, HOXC11, IGF1, IL15RA, IL18RAP, IL2RA, IL32, IL33R, IL5RA, IL6, IRX6, ITGA9, ITGB5, KCNH2, KCNH5, KCNJ6, KIAA1755, KLF5, KRT17, LANCL3, LBH, LIMA1, LIPE, LPAR5, LRP2, LYPD6B, MAF, MAP7D2, MEIS1, MFSD6L, MMP15, MMP9, MRAP2, MRPL12, MT1G, MYBPC1, MYBPC2, MYH1, MYH2, MYH4, MYH8, MYL1, MYL11, MYL9, MYO1A, MYO1B, NALF1, NBL1, NCMAP, NRCAM, NTM, NTRK3, P2RY14, PAK3, PALM2AKAP2, PARM1, PCDHA1, PCDHA10, PDE7B, PDGFA, PDGFB, PDGFRB, PDXP, PGLYRP1, PI3, PIR, PLPP1, PNOC, PNPLA3, PPL, PPM1N, PSEN2, PTGDR2, PTPRM, RAPH1, RARG, RASD1, RBMS3, REPS2, RGS1, RHEX, RIMS2, RNF152, RTP1, RYR1, S100B, SAMD4A, SCUBE1, SEMA7A, SETBP1, SFTPD, SIX4, SKAP1, SLC35F1, SLC37A3, SLC40A1, SLC46A1, SLITRK1, SLPI, SOCS1, SOX11, SPP1, STC1, SYNE1, SYNE2, SYNGR3, TCN1, TFAP2B, TFCP2L1, TGM3, THBS1, TMCC3, TMEM213, TMEM233, TMEM51, TNFRSF4, TNIP3, TNNC2, TNNT3, TOX2, TP63, TREM2, TRIM58, TSHZ2, TTC22, XK, ZBTB7C, ZDHHC19, ZFPM1, ZNF844

Column: advancesADV2021006235-suppl1.xlsx-Table_6-Unnamed_3
Caption: Click here for additional data file
Genes (78): ADAMTS1, ALDH1L2, ANKRD50, ARMCX3, B3GALNT1, B9D1, BEX1, CD163, CPVL, CX3CR1, DAB2, DEFA4, DEFB1, ELANE, FAM20A, FBN2, FMN1, FOLR3, FPR3, GALC, GALM, GALNT14, GASK1B, GIMAP8, H2AC25, HS3ST1, IFNLR1, KLHDC7B, MBNL2, MFAP4, MLH3, MPEG1, MTHFS, NCAM2, NHS, NID1, NPDC1, NRG1, OLFML2B, PDGFC, PLA2G7, PLXDC2, PMP22, POGLUT3, PRTN3, RAP2A, RETN, RXFP2, SLC16A5, SLC16A9, SLC35D2, STOX2, TDRD6, TLR5, TMCO4, TMEM86A, TRIO, TSTD1, UNC5B, UPRT, VCAN, VSIG4, ZFP82, ZNF257, ZNF347, ZNF354C, ZNF44, ZNF441, ZNF486, ZNF492, ZNF501, ZNF525, ZNF555, ZNF677, ZNF737, ZNF823, ZNF90, ZNF93

Column: advancesADV2021006235-suppl1.xlsx-Table_9-Genes_list_of_individual_clusters_depicted_in_Supplemntal_Figure_3A_B
Caption: Click here for additional data file
Genes (115): ADAMTS10, ADAMTS17, ALAS2, APOE, ARC, ARID3C, ASIC4, B3GNT4, BNIPL, BTLA, BTN1A1, C16orf96, C1QTNF12, C1R, C1S, CALB1, CALY, CARMIL3, CATSPERG, CCNP, CD180, CD247, CD72, CFAP53, CIMAP1A, CKB, CNPY1, CNTFR, CREBRF, CYP4F22, DMGDH, DNAAF1, DNAJB9, DRC5, DUOX2, ECRG4, ELFN2, ENDOU, EPHB1, FAM20A, FHOD3, FUT3, GFRA3, GGT7, H1-4, H2BC21, HAPLN2, HBB, HHIPL1, HTR2B, IGIP, IGLL1, IMPG2, ITGAD, JAKMIP3, KCNJ13, LGR4, LRRC19, LRRC43, M1AP, MAP7D2, MDGA1, NAALADL1, NBL1, NEUROD2, NOS2, NOSTRIN, NTN5, ONECUT3, OR7D2, OSMR, P2RX7, PAGE2B, PDYN, PIK3IP1, PIWIL2, PLIN1, POLR2F, PPEF2, PRKN, PSD2, PYY, RAB6B, RDH16, REM2, RIC3, RNF183, RYR1, SAMD11, SDCBP2, SDK2, SEC14L3, SELL, SLC1A7, SLC2A14, SNX31, SPARC, STRC, SYNJ2BP, TERT, TEX29, TF, TINCR, TMEM178A, TMEM225B, TMEM59L, TNNT3, TNXB, TTC9B, WDR86, XKRX, ZNF287, ZNF391, ZNF404, ZNF512B

Column: advancesADV2021006235-suppl1.xlsx-Table_9-Unnamed_1
Caption: Click here for additional data file
Genes (124): ACKR2, ACTRT3, ADORA3, ALDH1A1, ANK2, APLN, ARHGEF37, ATOH8, BORCS8, BRD3OS, C2orf81, CAMP, CAPS2, CARD6, CATSPER1, CCR2, CD2, CD226, CD300C, CD300LB, CDCP1, CEP19, CGN, CHAC2, CHD7, CHI3L1, CHRNA6, CHST2, CPXM1, CX3CR1, CYBB, DCHS1, DNAJC30, ELAC1, ETV5, F2RL3, FAM135B, FCAR, FSTL1, FZD9, GDAP1, GDPD4, GFI1B, GIMAP6, GIMAP8, GLB1L, GNAZ, GPR156, GPR3, GREB1L, GRHL3, GZMB, HRH1, HSPA6, HTRA4, IFT70A, IL1R1, IL22RA2, ILDR2, IPCEF1, IQCN, JAM3, JMJD4, KCNE1, KCNQ4, KCTD11, LCMT2, LHX9, LRGUK, MAGED1, MGAT4C, MICAL2, MORN3, MS4A4A, MYO5C, NDFIP2, NDST3, NLRP12, PCDHGA5, PCDHGA6, PCDHGB2, PCDHGB3, PDE3A, PLXNB2, POLR3H, POP1, PRKCA, PRMT6, PRR22, PSD3, PYCR3, ROR2, RYR3, S100A9, S100B, SCRT2, SFXN2, SGPP2, SHTN1, SIGLEC16, SIGLEC7, SIRPB1, SIRPD, SLC16A6, SLC25A34, SPATA31H1, SSH3, STON2, STS, TAFA2, TMCC3, TMEM121B, TMEM150C, TMEM52B, TPPP3, TREM1, TREX1, TTPAL, VCX, VCX3A, VIT, ZNF385A, ZNF469, ZNF587B

Column: advancesADV2021006235-suppl1.xlsx-Table_9-Unnamed_3
Caption: Click here for additional data file
Genes (330): A2M, ABCA13, ACVRL1, ADAM19, ADAM28, ADAMDEC1, ADAP2, ADGRE1, ADGRE3, ADGRG5, ADM, AHNAK2, AIM2, ALK, AOAH, APBB3, APOBEC3A, APOBEC3G, APOL1, APOL3, AQP9, ARHGAP42, ARL6, ARRDC3, ARRDC4, ATP6V0D2, BATF2, BLNK, BLZF1, BMP2K, C1QA, C3, C3AR1, C3orf52, C5AR1, CA13, CADM1, CAMK2B, CARD16, CASP1, CCL2, CCL3, CCL4, CCL8, CCNB3, CCR1, CCRL2, CD101, CD14, CD163, CD209, CD274, CD86, CDKN1A, CEMIP, CHRM5, CHST15, CIMAP1B, CLEC4C, CLEC4D, CLEC4E, CLEC7A, CMPK2, COL16A1, CP, CRISPLD2, CSF1R, CXCL10, CXCL11, CXCL8, CYP24A1, CYP3A7, CYSLTR2, DAPK2, DAPP1, DDX60, DDX60L, DOCK4, DTX3L, EGR2, EIF2AK2, EMP1, ENPP2, EPHB2, EXT1, FAM13A, FAP, FCGR2B, FCGR2C, FFAR2, FILIP1L, FLT1, FMO4, FN1, FPR1, FPR2, FXYD6, GASK1B, GBP1, GBP2, GBP5, GCH1, GCNT2, GIMAP1, GLIPR1, GPR141, GPR34, GPR65, GPR82, GPR84, GUCY2D, H2AC6, HBEGF, HELZ2, HERC5, HERC6, HK3, HLA-DRB1, HLA-DRB5, HLA-F, HMOX1, HNRNPLL, HP, HPSE, HSD11B1, IDO1, IFI27, IFI35, IFI44, IFI44L, IFI6, IFIT1, IFIT2, IFIT3, IFIT5, IFITM1, IL10RA, IL1RN, IL4I1, IL7R, IRF7, ISG15, ISG20, ITIH1, JAML, KCNH4, KCTD12, KIAA0513, KIFC3, KLF4, KLHL2, KMO, KRT80, KYNU, LACC1, LAMB3, LAP3, LGALS3BP, LILRA5, LILRB3, LRP1, LRRC2, LRRC49, LRRK2, LY96, MAFB, MAML2, MAP3K8, MARCO, MEFV, MGAT4A, MILR1, MLKL, MMP1, MMP8, MS4A7, MYBPH, MYCL, MYO1A, MYOF, NAIP, NCF1, NEXN, NFKBIA, NFKBIZ, NLRC4, NME8, NOD2, NTSR1, OAS1, OAS2, OAS3, OASL, ORM1, OSBPL11, OSM, OSTM1, P2RY13, PARP10, PARP12, PARP14, PARP9, PDCD1LG2, PFKFB4, PHLDA3, PILRA, PLA2G4C, PLAAT4, PLAT, PLEKHA4, PLPP3, PLSCR1, PLXNA2, PML, PNPT1, PRDM1, PRL, PRLR, PSMB9, PTCRA, PTGFR, PTGIR, PTGS2, PTPRO, RAB30, RAB39A, RASGEF1B, RASGRP3, RELB, REN, RGL1, RHOH, RIGI, RIN2, ROS1, RSAD2, RTL3, RTP4, RUBCNL, S100A8, SAMD9, SAMD9L, SAMHD1, SAMSN1, SAT1, SCG3, SCIMP, SDCBP, SDS, SEMA3C, SERPINE1, SGK1, SHFL, SIGLEC1, SLAMF1, SLAMF7, SLC12A8, SLC15A3, SLC26A11, SLC2A6, SLC30A4, SLC41A2, SLC6A12, SLC9A9, SLCO2B1, SLFN12, SMAD7, SNX20, SOCS1, SOD2, SORT1, SP100, SP110, SPATS2L, SPOCD1, SPP1, SPTA1, STAP1, STAT1, STC1, STRA6, STX11, SYT11, TAP1, TBC1D9, TCN2, TDO2, TDRD7, TENM4, TGFA, TGM2, TKTL1, TLDC2, TLR1, TLR3, TLR6, TLR7, TLR8, TMEM150B, TMEM176A, TMEM45A, TMEM71, TNFAIP6, TNFRSF11A, TNFSF13, TNIP3, TOR1B, TRANK1, TRIB1, TRIM21, TRIM22, TRIM25, TRIM5, TTC39A, TUBB4A, TXK, TYMP, UBA7, UPB1, USP18, VSIG10L, VWA5A, YAP1, ZC3H12A, ZC3H12D, ZCCHC2, ZFP36L1, ZFYVE16, ZNF107, ZNFX1

Column: advancesADV2021006235-suppl1.xlsx-Table_9-Unnamed_4
Caption: Click here for additional data file
Genes (117): APOBEC3D, APOL2, APOL6, ARHGAP20, ARHGEF3, ARID5B, ARMCX3, ART3, ATF3, BCL3, BIRC3, BMF, BMPR2, BPI, BRCA2, BTN3A3, C21orf91, CAMSAP2, CCDC186, CD160, CD300E, CD48, CHFR, CHM, CHMP5, CLEC4A, CNTNAP4, CPEB2, CPEB4, CPNE8, CREB5, CRTAM, CYLD, CYP27A1, DCUN1D3, DHRS3, DHX58, DMXL1, EBF1, ERAP1, EVI2B, FAS, FBXO39, FBXO6, FGD6, FGL2, FRRS1, GABARAPL1, GBP3, GGT5, GIMAP2, GPR180, GPRIN3, GUCY1A2, HESX1, HIVEP1, IFI16, IFIH1, IL15RA, IL1B, IRF1, IRF9, LPP, MASTL, MS4A14, MTUS1, MUC1, MVP, MYOM1, NAGK, NBEAL1, NCOA7, NFKB2, OLIG1, OPTN, PAG1, PDE4B, PEAK3, PEX5L, PHF11, POLK, POU2F2, PPM1K, PPP2R5B, PRKACB, PRKD3, PTX3, PYHIN1, RAB8B, REC8, RNASE6, RNF213, RYR2, SAMD4A, SAMTOR, SLFN5, SMTNL1, SOCS2, SPSB1, STARD4, STAT2, TMTC2, TNFAIP3, TNFSF10, TNNC2, TRIM69, TTC21A, TTC39B, TUFT1, TVP23B, TXNIP, UEVLD, WASHC4, XAF1, XRN1, ZC3H12C, ZNF264
